Paper: PMC5951856 (part 2 of 6)
Source: Rummagene, which extracts columns of genes from supplementary tables. Genes are given as human symbols even where the study used another organism, and not in the table's order.

Column: 41467_2018_4008_MOESM3_ESM.xlsx-15-Gene
Caption: characterize SeC, we performed whole-exome sequencing and selected transcriptome analysis on a cohort of 3**2**  Supplementary Dataset 2
Genes (1143): AARSD1, AASDHPPT, AATF, ABCA3, ABCA7, ABCB9, ABCD2, ABLIM1, ACAA2, ACCS, ACLY, ACP6, ACSM5, ACTL7B, ACTL9, ACTN1, ACTR5, ADAM2, ADAMTS13, ADAMTS14, ADAMTS18, ADCY9, ADD3, ADGRE5, ADGRF4, ADGRV1, ADRA2A, ADRB2, AGBL1, AGBL5, AGL, AGRN, AGXT2, AHNAK, AKAP13, AKAP9, AKT1, ALDOA, ANGPTL4, ANKAR, ANKFY1, ANKHD1, ANKRD10, ANKRD36, ANKRD36C, ANKRD39, ANO6, ANO9, ANXA2, AP1G2, APBA1, APBB2, APLP1, APOBEC3B, AQP5, ARAP3, ARFGAP3, ARFGEF3, ARHGAP23, ARHGAP40, ARHGEF28, ARHGEF40, ARID5B, ARRDC1, ASB16, ASCC1, ASCC2, ASH1L, ASPM, ASXL1, ATF7IP, ATG12, ATM, ATOSA, ATP10A, ATP12A, ATP13A2, ATP13A3, ATP1A3, ATP5MJ, ATP8B4, ATP9B, ATR, ATXN2, ATXN7, AUP1, AXIN1, B4GALT6, BABAM1, BANK1, BAX, BAZ2B, BBS10, BBS5, BCAS3, BCAS4, BCR, BEND4, BFSP1, BICRA, BIRC6, BLMH, BLTP1, BLVRB, BMAL2, BOLL, BRCA2, BRD8, BSN, C11orf97, C1QTNF7, C1orf105, C2CD5, C6orf132, C9orf78, CABIN1, CACHD1, CACNA1D, CACNA1H, CAD, CALML6, CAMSAP1, CAMSAP2, CAPN1, CAPN10, CAPN15, CAPN5, CARF, CARHSP1, CARS2, CASTOR1, CATSPERQ, CAVIN1, CBX2, CC2D1B, CCDC102B, CCDC141, CCDC148, CCDC22, CCDC54, CCDC57, CCDC88C, CCNDBP1, CCNG2, CCNJL, CCNT1, CD276, CD3E, CDC42BPB, CDC42BPG, CDH24, CDH5, CDHR5, CDK15, CDK18, CDK2, CDK8, CDKN2A, CECR2, CELF4, CENPC, CENPT, CEP131, CEP290, CEP44, CEP85, CFAP43, CFL2, CGN, CHAF1A, CHD5, CHD6, CHKA, CHRM3, CHST1, CHTF18, CIBAR1, CILK1, CILP, CIT, CLCNKA, CLDN10, CLDN11, CLSTN1, CMIP, CMTR1, CNOT3, CNOT9, CNTN6, CNTNAP2, CNTNAP3, CNTNAP3B, COBL, COL16A1, COL22A1, COL6A6, COL7A1, COLEC10, COP1, CPA5, CPD, CRACDL, CRCP, CREBRF, CRK, CRYBB1, CRYBG3, CRYGB, CRYM, CS, CSAD, CSF1, CSMD1, CSMD2, CSNK1D, CSNK1E, CSTF3, CTBP2, CTCF, CTTN, CUL7, CXADR, CYBC1, CYP11B2, CYP3A5, CYP4Z1, DAAM1, DAAM2, DAGLA, DAP3, DCAF5, DCHS1, DCLK1, DCLRE1A, DCN, DCUN1D3, DCX, DDR2, DDX17, DDX31, DDX50, DDX54, DEAF1, DELE1, DENND1B, DENND4B, DEPDC5, DEPP1, DGAT1, DGKH, DGKZ, DHCR7, DHPS, DHRS9, DHX36, DHX37, DIAPH3, DIDO1, DIS3L2, DLEC1, DLG4, DLGAP1, DLL4, DLX6, DMD, DNAAF5, DNAI4, DNAJA2, DNAJC21, DNHD1, DNM1, DOP1A, DOP1B, DOT1L, DRC4, DSCAML1, DSG1, DSTYK, DTHD1, DUOX1, DVL1, DYNC1H1, DYNLT3, E2F3, E4F1, EARS2, EBF2, ECE1, ECT2, EDC4, EFCAB11, EFCAB5, EGLN2, EGR2, EIF2B5, EIF3H, EIF4E, EIF4ENIF1, EIF4G3, ELAPOR2, ELF1, ELF2, ELOVL5, EMID1, EPHA2, EPHA4, EPO, ERBB3, ERI3, ERICH4, ERMAP, ESYT2, ETNK1, EVPL, EXTL3, F5, F8, FADS6, FAM161B, FAM169A, FAM171A1, FAM171B, FAM177A1, FAM20C, FANCL, FARP1, FARSA, FAT2, FAT3, FAT4, FBL, FBLN1, FBN1, FBN3, FBP2, FBXL13, FBXL5, FBXL7, FBXO31, FBXO34, FCGBP, FCGR3A, FGD1, FGD6, FGGY, FGR, FHDC1, FIZ1, FKRP, FLCN, FLNB, FLT3LG, FNDC8, FNIP2, FOXJ2, FOXK2, FOXP1, FOXR1, FRAS1, FRMD1, FRMPD4, FSCN1, FSTL5, FUT8, GADL1, GATA4, GCGR, GCK, GCN1, GDF10, GEMIN8, GFY, GGN, GGT5, GGT7, GHR, GIGYF2, GIPC1, GIT1, GLDC, GLG1, GLI3, GLIS1, GLT8D1, GLUD2, GNE, GNL2, GOLGA8H, GOLM1, GPD2, GPR137, GPR143, GPRC5B, GPT2, GRAMD2B, GRHL3, GRIA4, GRM5, GRSF1, GRXCR1, GSAP, GSTO1, GTF2H3, GUCA1A, GUCY1A2, H2AZ2, H2BC1, HAGHL, HAS3, HAUS4, HCAR1, HDAC4, HEATR1, HEATR5B, HEG1, HELZ, HERC2, HFM1, HGS, HIVEP2, HNRNPU, HNRNPUL2, HOOK1, HOXC13, HPSE2, HRH1, HRNR, HS6ST1, HSDL1, HSPA2, HSPA4, HYAL2, IFI35, IFT54, IGF1, IGFBP2, IGSF3, IGSF9, IL16, IL17RA, IL17RC, IL1RAPL1, IL31RA, INPP5J, INSR, INTS1, INTS6L, IPPK, IRAK2, IRAK3, IRGC, IRGQ, IRS2, ITCH, ITFG2, ITGA3, ITGAE, ITGAX, ITGB4, ITPR1, ITPRID1, ITPRIPL2, JMJD7-PLA2G4B, JRK, KCTD14, KDF1, KDM2B, KDM3B, KDM4C, KDM4E, KIAA0232, KIAA1217, KIAA2012, KIF4B, KIF6, KIRREL1, KLF4, KLF7, KLHDC7B, KLHDC8A, KMT2B, KMT2D, KRT13, KRT222, KRT72, KRT77, L1CAM, L1TD1, L3MBTL1, LACTB2, LAG3, LAMA2, LAMA3, LAMB4, LAMC1, LARP1, LCE1E, LCE1F, LCOR, LCORL, LCTL, LDAF1, LDHA, LDLRAP1, LEPR, LHX9, LIMK2, LMTK1, LNPEP, LRBA, LRFN3, LRP1, LRP1B, LRP2, LRRC1, LRRC14, LRRC28, LRRC34, LRRC36, LRRC72, LRRC8E, LRRK1, LRRTM4, LRTM3, LRTOMT, LSG1, LTBP3, LY75-CD302, LYNX1, LYST, LZTR1, MACO1, MADD, MAMDC2, MAN1A1, MAP1S, MAP3K9, MAP4, MAP4K4, MAP6, MAPK8IP2, MARCHF7, MATCAP2, MBD6, MBNL2, MC4R, MECOM, MED12L, MED15, MED17, MED20, MEF2C, MEFV, MELTF, MEP1B, MET, MGA, MGAT5B, MICAL2, MICALL1, MIDEAS, MINDY1, MLF2, MLLT10, MLLT6, MLPH, MMP16, MNMIP1, MOB2, MORC2, MOXD1, MRAP, MRE11, MRGPRG, MROH2A, MROH8, MRPL24, MRPL35, MRPS30, MRPS5, MS4A12, MSH2, MSH6, MSR1, MTARC2, MTERF3, MTOR, MTSS1, MUC19, MUS81, MYG1, MYH1, MYH10, MYH6, MYH7B, MYH9, MYL7, MYMK, MYO18B, MYRFL, NACC1, NBEAL2, NCALD, NCAM2, NCOR1, NCOR2, NDEL1, NDUFA12, NDUFV3, NEB, NECTIN1, NEK8, NEURL1B, NFATC4, NFKBIZ, NFRKB, NGEF, NHSL2, NIN, NINL, NKPD1, NKTR, NKX2-1, NLGN4X, NLGN4Y, NLRC4, NLRC5, NLRP1, NNT, NOL12, NOL8, NOTCH1, NOTCH2, NOX5, NPAT, NPIPB11, NPTN, NR1I3, NR3C1, NRAP, NRBP2, NRG1, NRXN1, NSD3, NT5DC2, NUCB1, NUP205, NVL, NXPH2, OBSCN, OGDH, OGT, OPA3, OPRM1, OR4F6, OSBPL11, PADI4, PAFAH1B2, PAGR1, PAH, PAK3, PALMD, PAMR1, PARD6G, PARP2, PARP4, PATL1, PBX1, PC, PCDH8, PCDHA13, PCDHA2, PCDHA3, PCDHA4, PCDHA5, PCDHB11, PCDHB5, PCDHGB1, PCDHGC4, PCIF1, PCLAF, PCNT, PDCD6IP, PDE1A, PDE5A, PDE6A, PDE6H, PDE8B, PDGFA, PDGFRA, PDHA1, PDILT, PDLIM5, PDZD7, PEAK1, PER3, PERP, PEX10, PEX11G, PEX7, PHACTR2, PHC3, PHETA2, PHF2, PHKB, PHLDB1, PIEZO1, PIGB, PIGG, PKD1, PKN2, PKN3, PLA2R1, PLAG1, PLCB2, PLCE1, PLCH2, PLCL2, PLCXD2, PLEKHG1, PLEKHG4, PLGRKT, PLLP, PLSCR3, PLXNB1, PMPCA, PNP, PNPLA7, PODXL, POFUT1, POLG, POLR1F, POLR2E, POLRMT, POM121C, POTEI, POU2F2, PPARD, PPARGC1A, PPCS, PPM1L, PPP1R12C, PPP1R3D, PPP5C, PRKAG2, PRKAR1B, PRKCB, PRKDC, PRKG1, PRKRA, PRMT9, PROCA1, PROZ, PRPF38B, PRPF8, PRR12, PRR4, PRRC2B, PRRG1, PRSS54, PTCH1, PTCHD3, PTGIS, PTGS1, PTPN14, PTPN21, PTPN9, PTPRD, PTPRR, PTPRS, PUM3, PXYLP1, PZP, QKI, QPCTL, QTMAN, R3HCC1, RAB5C, RACK1, RAD51D, RAD9A, RANBP2, RAPH1, RAPSN, RASL11B, RBFOX1, RBM10, RBM33, RBSN, RCOR2, RDH13, RELN, REPIN1, RESF1, RFX1, RGS12, RHOT1, RILPL1, RIMBP2, RIMKLB, RIOX2, RND3, RNF10, RNF103-CHMP3, RNF32, RNF38, RNF43, RPAIN, RPGRIP1, RPH3AL, RPL13A, RPL14, RPL6, RPRD2, RPS5, RPUSD4, RRAGD, RRP8, RSBN1L, RSF1, RTEL1, RTN4, RUBCN, RUFY1, RXFP4, S1PR5, SAA4, SACK1D, SACK1E, SALL1, SAMD14, SARM1, SART1, SCAP, SCARB1, SCG2, SCG3, SCN2A, SCNN1B, SCUBE1, SDC1, SDCBP2, SDHAF2, SDR42E1, SEC14L1, SEMA3C, SEMA3F, SEPTIN6, SERPINA1, SERPINA9, SERPINB4, SERPINB7, SERPINF1, SFXN1, SGCE, SGF29, SH2B3, SH3RF1, SH3TC1, SHC1, SIN3B, SIPA1L3, SIRT7, SKI, SKOR2, SKP2, SLBP, SLC11A2, SLC12A6, SLC15A1, SLC16A1, SLC1A1, SLC24A1, SLC26A1, SLC26A7, SLC2A5, SLC35A2, SLC35F2, SLC39A2, SLC39A4, SLC43A2, SLC45A3, SLC47A2, SLC6A9, SLC7A9, SLC8B1, SLFNL1, SLIT3, SMC4, SMCHD1, SMG1, SMYD4, SNAP25, SNAP91, SNRPA, SNX15, SNX19, SNX29, SNX32, SOHLH2, SORBS1, SORCS1, SORCS3, SORT1, SOX13, SOX6, SP140, SPATA31A3, SPATA31C2, SPEG, SPEN, SPICE1, SPRED1, SPTAN1, SRPK2, SRRM1, SRSF8, SS18L1, SSC5D, SSPN, ST18, STAG3, STARD4, STK10, STK11, STK25, STK32B, STOM, STON1-GTF2A1L, STON2, STXBP2, SULF2, SUPT5H, SUPV3L1, SVIL, SYNPO, SYTL5, TAF1, TAF5L, TAGAP, TAGLN2, TANC1, TAOK2, TARBP1, TARS1, TBC1D28, TBC1D4, TBCCD1, TBL3, TBPL1, TCF20, TCF25, TCIRG1, TDP1, TEDC2, TENM3, TEP1, TFAP2C, TFAP2D, TFCP2L1, TG, THBS1, THSD7B, TICRR, TIE1, TIPE1, TLCD2, TLK1, TLL2, TLN1, TMC5, TMC8, TMEM11, TMEM121B, TMEM132D, TMEM160, TMEM223, TMEM225B, TMEM230, TMEM39A, TMPRSS15, TMTC3, TNFAIP2, TNFRSF9, TNIK, TNK2, TNKS, TNPO3, TNRC6A, TNS3, TOP1, TOR2A, TOX3, TP53, TPD52L3, TPO, TPST2, TPTE, TRANK1, TRERF1, TRIM11, TRIM29, TRIM46, TRIM48, TRIM49B, TRIM65, TRIM72, TRMT1L, TRPC4AP, TRPS1, TRRAP, TTBK1, TTC3, TTC6, TTC7B, TTLL1, TTLL4, TTLL5, TTN, TTYH3, TUBA1A, TUBA3D, TUBE1, TUSC3, TVP23B, UBAP2L, UBE2E1, UBE2G1, UBE2K, UBE3B, UBLCP1, UBR1, UBR2, UBR4, UBTD2, UBXN6, UHRF1, UNC5C, UNC5CL, UPB1, UPRT, USH2A, USP10, USP13, USP15, USP2, USP24, USP4, USP45, USP9X, UTY, VAC14, VASP, VPS13C, VPS33A, VPS41, VPS8, VPS9D1, WBP2, WDFY3, WDR24, WDR27, WDR43, WDR6, WDR81, WDR90, WNT9B, WRAP53, WRN, XCR1, XDH, XIRP1, XKR4, XPC, XPO5, XPO6, XPO7, YJU2, YJU2B, ZAR1, ZBTB14, ZC3H15, ZC3H3, ZC3H6, ZCCHC2, ZFC3H1, ZFHX2, ZFHX4, ZFP36, ZFP36L2, ZFYVE19, ZHX3, ZKSCAN3, ZMYND15, ZNF135, ZNF16, ZNF169, ZNF185, ZNF202, ZNF236, ZNF250, ZNF267, ZNF292, ZNF300, ZNF326, ZNF334, ZNF345, ZNF383, ZNF385A, ZNF385D, ZNF410, ZNF423, ZNF442, ZNF445, ZNF451, ZNF496, ZNF516, ZNF518B, ZNF526, ZNF541, ZNF570, ZNF572, ZNF608, ZNF628, ZNF653, ZNF664, ZNF668, ZNF674, ZNF676, ZNF687, ZNF711, ZNF780B, ZNF784, ZNF785, ZNF786, ZNF793, ZNF800, ZNF804B, ZNF805, ZNF93, ZXDC, ZZEF1, ZZZ3

Column: 41467_2018_4008_MOESM3_ESM.xlsx-16-Gene
Caption: characterize SeC, we performed whole-exome sequencing and selected transcriptome analysis on a cohort of 3**2**  Supplementary Dataset 2
Genes (1785): A1BG, AACS, AAK1, AARS2, AATF, ABCA1, ABCA10, ABCA3, ABCA5, ABCC10, ABCC4, ABCG1, ABCG2, ABHD8, ABI2, ABT1, ACAD9, ACER2, ACLY, ACOT11, ACOT2, ACOT9, ACP1, ACP3, ACRBP, ACSBG1, ACSL1, ACSM2A, ACTG2, ACTN4, ACTR6, ACVR1C, ADAMTS10, ADAMTS17, ADAMTS3, ADAMTSL1, ADARB1, ADCY1, ADCY4, ADCY9, ADGRA2, ADGRA3, ADGRB3, ADGRV1, ADH6, ADHFE1, ADRA1D, ADTRP, AFAP1L1, AFF1, AFF3, AFF4, AFG2B, AFG3L2, AFTPH, AGGF1, AGPAT3, AGRN, AHCY, AHNAK2, AKAP13, AKAP7, AKNA, AKR1C4, ALDH1L1, ALK, ALOX12, ALPK3, AMBRA1, AMOT, AMOTL1, AMPD1, AMPD3, ANGPTL2, ANKAR, ANKRD11, ANKRD17, ANKRD28, ANKRD29, ANKRD33, ANKRD33B, ANKRD50, ANKRD62, ANKS1A, ANO5, ANO8, ANO9, ANTXR2, ANXA7, AOC1, AOX1, AP3D1, APBA2, APC, APIP, APLNR, APOL4, APPL1, AQR, AREL1, ARFGAP3, ARHGAP12, ARHGAP25, ARHGAP26, ARHGAP39, ARHGAP6, ARHGDIG, ARHGEF12, ARHGEF2, ARHGEF38, ARHGEF4, ARHGEF40, ARID1B, ARPP19, ARPP21, ARRB2, ARSA, ARSH, ART3, ART5, ASGR1, ASTN2, ASXL1, ASXL3, ASZ1, ATF7IP, ATG14, ATL2, ATP10A, ATP2B2, ATP2B3, ATP2C1, ATP4A, ATP4B, ATP5ME, ATP7B, ATP8B3, ATP9B, ATXN10, ATXN2, ATXN2L, ATXN7, AUTS2, B3GAT1, B3GLCT, B4GALT5, B4GALT6, BAIAP2, BAX, BBS2, BCL11A, BCL9L, BDKRB2, BDP1, BEST3, BICRA, BLTP1, BLTP3B, BMP2, BMPR1B, BNC1, BNIPL, BOC, BOLL, BRCA1, BRCA2, BRD8, BROX, BRPF3, BRWD1, BSDC1, BTAF1, BTBD18, BTD, BYSL, BZW2, C10orf105, C11orf87, C1S, C2CD5, C2orf81, C8B, C8orf89, C9, CA10, CABLES2, CABP1, CABYR, CACNA1A, CACNA1D, CACNA2D1, CACNA2D3, CADM1, CADPS2, CALHM6, CAMK1D, CAP1, CAPN12, CAPN3, CAPN5, CAPZA1, CARM1, CARNMT1, CASD1, CASK, CASP10, CASZ1, CATSPERT, CAVIN1, CBL, CBLN4, CBX2, CC2D1A, CCAR1, CCAR2, CCDC102B, CCDC110, CCDC112, CCDC159, CCDC178, CCDC18, CCDC181, CCDC51, CCDC7, CCDC78, CCDC88C, CCDC9, CCNA1, CCNDBP1, CCNG2, CCNL2, CCR1, CCSER2, CCT6A, CD2, CD300LB, CD44, CD46, CDAN1, CDC23, CDC34, CDC40, CDC42BPA, CDC5L, CDH10, CDH20, CDH22, CDH23, CDH7, CDH9, CDHR2, CDHR3, CDHR5, CDK11B, CDK5R2, CDK8, CDT1, CECR2, CELF6, CEMIP, CEMIP2, CENPF, CENPO, CEP112, CEP170, CEP170B, CEP290, CEP295, CEP44, CEP68, CEP85L, CERK, CERT1, CES5A, CFAP157, CFAP251, CFAP44, CFAP47, CFAP52, CFAP69, CFAP73, CFI, CFL2, CFP, CGN, CGNL1, CHD1, CHD2, CHD6, CHMP4A, CHMP5, CHMP7, CHST3, CHURC1-FNTB, CIC, CILK1, CIROZ, CIRSR, CIT, CKAP2, CKAP2L, CKAP5, CLBA1, CLCN6, CLCNKA, CLDN23, CLINT1, CLPX, CLRN1, CLSTN3, CLUH, CMIP, CMTM4, CMTR1, CNGB1, CNTNAP2, CNTNAP3B, CNTRL, COA6, COL11A1, COL14A1, COL15A1, COL4A2, COL5A2, COL6A2, COL7A1, COL8A2, COL9A2, COLGALT1, COLGALT2, COPS7A, CORO7-PAM16, COX16, COX6A2, CP, CPA4, CPAP, CPEB2, CPEB3, CPLANE1, CPS1, CPT1A, CPT1C, CRBN, CREBBP, CRHBP, CRIP3, CRISPLD1, CRP, CRY2, CSE1L, CSH1, CSMD1, CSMD3, CSNK1G3, CSPP1, CSRNP1, CSRNP3, CSRP2, CST1, CSTF3, CTCF, CTNNA2, CTNNA3, CTNNB1, CTNND2, CUBN, CUL5, CUX1, CUX2, CUZD1, CYB5R4, CYFIP2, CYLC2, CYP1B1, CYP2A7, CYP2D6, CYP4F2, CYP4F3, CYP4F8, DAAM1, DACT3, DAND5, DAP3, DAPK1, DAPL1, DBF4B, DCAF6, DCLK1, DCN, DDB1, DDX17, DDX23, DENND5B, DGAT2, DGKI, DHDDS, DHRS4, DHX57, DIAPH1, DIDO1, DIP2C, DIPK1A, DIPK2B, DKK1, DLC1, DLG1, DLG4, DLGAP4, DLL1, DLST, DLX5, DMRT2, DNAH1, DNAH12, DNAH14, DNAH17, DNAH3, DNAH5, DNAH8, DNAH9, DNAI2, DNAI3, DNAI7, DNAJB12, DNASE2B, DNER, DNHD1, DOCK1, DOCK2, DOCK7, DOCK9, DOK3, DOP1B, DPPA3, DPY19L2, DRC11, DRC5, DSEL, DSG4, DSP, DST, DTNBP1, DUS4L, DUSP29, DUSP4, DYNC1H1, DYNC1I1, DYNC2H1, DYRK1A, DYRK1B, EBPL, ECD, ECH1, EDEM3, EDNRA, EEF2KMT, EFCAB9, EFR3A, EGF, EGFR, EGR1, EHD2, EHD4, EIF2A, EIF2S3, EIF3F, EIF3H, EIF4A1, EIF4A2, EIF4ENIF1, EIF4G1, EIF4G3, EIF5A2, ELANE, ELAVL2, ELFN2, ELL2, ELN, ELOA, ELP1, ELP6, EMC1, EMC10, EML2, EML4, EN1, ENOX2, ENPP6, ENTPD5, EOGT, EPB41L2, EPB41L3, EPB42, EPC1, EPHA1, EPHA7, EPS8L1, ERAP1, ERBB2, ERBB4, ERCC1, ERGIC3, ERMARD, ERO1B, ESPNL, ESR1, ESRP1, ESRRG, ESYT1, ETF1, ETS2, EVC, EVI5, EVPL, EVPLL, EXOC2, EXOSC10, EXOSC7, EXT1, EYS, EZR, F10, F11R, F5, FAAP24, FABP7, FADS6, FAM107B, FAM13B, FAM184B, FAM186A, FAM194C, FAM20A, FAM222A, FAM3A, FAM47A, FAM91A1, FAN1, FANCA, FANCE, FANCM, FARSA, FASTKD1, FAT2, FAT3, FAT4, FBXL4, FBXO15, FBXO30, FBXO31, FCGBP, FCHO2, FECH, FER1L6, FGD5, FGF21, FGFR2, FGFR4, FHL3, FHOD1, FILIP1L, FKBP10, FKBP15, FKBP8, FKRP, FLG, FLNB, FLT1, FLT3, FLT4, FMNL1, FNDC3B, FNIP2, FOSL1, FOXC1, FOXP1, FOXP4, FPR1, FRAS1, FREY1, FRK, FRMD3, FRMD4A, FRMD5, FRS2, FRYL, FSIP2, FTMT, FUT8, FXN, FZD7, FZR1, G6PC3, GAB1, GABRR2, GAL, GAL3ST2, GALNT14, GALNT7, GALT, GATA4, GATAD2A, GBP1, GCGR, GCM2, GCNT1, GEM, GFAP, GFOD1, GHR, GIN1, GIPC3, GLB1, GLI4, GLIS2, GLRA2, GLRB, GLT8D1, GLYATL1, GMPR, GNAO1, GNL2, GNMT, GNPDA1, GOLGA6A, GOLGA6B, GORASP1, GP1BA, GPATCH2, GPR107, GPR158, GPR162, GPR179, GPR180, GPR45, GPR84, GRAMD1B, GRAMD2B, GRB10, GRIA1, GRID2IP, GRIN2A, GRIN2B, GRIN3B, GRINA, GRIP2, GRK3, GRTP1, GSN, GSTA3, GSTO2, GTF2H1, GTF3A, GTF3C1, GTF3C2, GTPBP1, GUCY1B1, GUCY2D, HAAO, HABP2, HAS1, HAUS5, HBS1L, HDAC5, HEATR5B, HECTD4, HECW1, HEG1, HELZ, HELZ2, HEPACAM, HERC1, HERC2, HERC4, HERC6, HEXD, HFM1, HIGD1A, HIP1R, HIPK1, HIPK3, HKDC1, HMCN1, HMCN2, HMGA2, HMGCR, HMOX1, HNRNPAB, HNRNPK, HNRNPU, HOOK1, HOOK2, HOXB3, HP, HR, HSF1, HSF4, HSF5, HSPA4, HSPG2, HTR1A, HTR4, HYDIN, ICAM5, ICE1, ICOSLG, IDE, IDH2, IDUA, IFITM3, IFITM5, IFNAR2, IFNGR1, IFNLR1, IFT80, IGDCC3, IGF1, IGF2BP2, IGSF3, IK, IL17RA, IL24, IL31RA, IL37, IMMP1L, IMMP2L, ING5, INHA, INO80C, INO80E, INTS11, INTS2, INTS9, IQSEC2, IRAG1, IRF2BP1, IRF9, IRGQ, ISCU, ISG20L2, ISM1, ITCH, ITGA5, ITPKB, IVNS1ABP, JAKMIP2, JDP2, JMJD7, KAT5, KATNIP, KCNH5, KCNJ16, KCNN4, KDM2B, KDM4A, KDM4B, KDM5B, KHDRBS2, KIAA1549, KIAA1671, KIAA2012, KIF15, KIF6, KIF7, KIR2DL4, KIRREL2, KL, KLF16, KLF8, KLHL20, KLHL21, KLHL5, KMT2A, KMT2C, KMT2D, KMT2E, KNTC1, KRABD3, KRT12, KRT14, KRT39, KRT73, KRTAP9-9, KSR2, KXD1, LAMA1, LARP4, LARP7, LARS1, LATS1, LBR, LCMT1, LCN2, LCOR, LCORL, LCT, LDB2, LDHD, LECT2, LEF1, LEPR, LGMN, LGSN, LHX2, LIG1, LILRB3, LIMCH1, LIMK2, LINGO2, LIPA, LLGL2, LMBRD2, LMNA, LMNTD2, LMO7, LMTK3, LOXL2, LPA, LPIN2, LRBA, LRIF1, LRIG3, LRP1, LRP1B, LRP4, LRP8, LRRC10, LRRC37A3, LRRC3B, LRRC4, LRRC42, LRRC56, LRRC8A, LRRCC1, LRRK2, LRRTM3, LRTM3, LSG1, LSR, LSS, LTV1, LY75-CD302, LYST, MACROD2, MAD1L1, MAEA, MAF, MAGEA11, MAGEB3, MALRD1, MAML1, MAN1C1, MANEAL, MAP2K7, MAP3K1, MAP3K4, MAP4, MAPK10, MAPKAPK3, MARCHF1, MARCHF10, MARCKS, MASP1, MATN2, MBIP, MBNL3, MCCC1, MCF2, MCM2, MCM5, MCM6, MCPH1, MCRS1, MDGA2, MDN1, ME3, MECP2, MECR, MED12L, MED16, MEF2C, MEF2D, MEGF10, MEGF11, MEGF8, MEIS2, METAP1, METTL25B, MEX3A, MFNG, MFSD1, MFSD6, MFSD6L, MICAL3, MICU1, MID1, MIDEAS, MIDN, MINAR1, MIPEP, MKRN2OS, MKX, MLH1, MLLT10, MLXIP, MME, MMEL1, MMP10, MMP27, MOB3C, MON2, MORN1, MORN3, MOV10L1, MPG, MPL, MPP4, MRC2, MREG, MRGPRX1, MRM2, MRPL2, MRPL37, MRPS11, MRPS21, MSANTD3-TMEFF1, MSH3, MSL3, MSX2, MTCL2, MTERF3, MTF2, MTHFR, MTHFSD, MTMR3, MTNR1A, MTR, MTRR, MTSS2, MTUS2, MUC19, MUC4, MVD, MX1, MYBL1, MYH11, MYH14, MYH7B, MYO16, MYO1C, MYO5B, MYO7B, MYOCD, MYOM1, MYOM2, MYT1L, MYZAP, MZT1, N4BP3, NAA16, NAA25, NAALADL1, NAB1, NABP2, NACC1, NALF1, NAV2, NBAS, NBEA, NBPF20, NCAN, NCAPD3, NCKAP1, NCKAP1L, NCLN, NCOA2, NCOA6, NCOR1, NCR2, NDRG1, NDRG2, NDRG4, NDUFA3, NDUFA6, NDUFAF5, NDUFS7, NDUFS8, NEB, NEDD4L, NEK2, NELL2, NES, NEURL1B, NEURL4, NEUROG1, NF1, NFAT5, NFATC2IP, NFATC3, NFIA, NFIC, NFKB1, NFKB2, NFXL1, NHEJ1, NHSL1, NIBAN2, NIF3L1, NIPA1, NIPBL, NISCH, NIT2, NKAIN3, NKPD1, NKX1-2, NKX3-1, NLGN4X, NLGN4Y, NLRC5, NLRP3, NLRP7, NODAL, NOP58, NOTCH1, NOTCH2, NOTUM, NPAS3, NPDC1, NPIPA1, NPM1, NPTN, NR1I3, NR2F6, NRBP2, NRIP1, NRP2, NRXN1, NSD2, NSD3, NSDHL, NSMAF, NT5DC1, NTM, NTNG1, NTRK2, NTSR1, NUCLEOLIN, NUMA1, NUP210L, NUP35, NUP58, NUS1, NXPE3, NYNRIN, OBP2A, OBSCN, OBSL1, ODAD2, OGDHL, OGFOD1, OGT, OLFML2B, OMA1, OPTC, OR10Q1, OR1J1, OR2L13, OR4L1, OR5B2, OR6B1, OR6C65, OR6C75, OR6S1, OSBPL2, OSCP1, OSGIN2, OSMR, OTUD6A, OXA1L, P3H1, P3H4, PABIR3, PABPC1L, PABPC4, PABPN1, PACS1, PACS2, PACSIN2, PALD1, PAMR1, PAPOLA, PAPPA, PAPPA2, PARD3, PARN, PARP14, PARP4, PARP8, PASK, PATJ, PATL1, PAX5, PBK, PC, PCBP2, PCBP4, PCDH1, PCDHA12, PCDHA8, PCDHB14, PCDHB2, PCDHB7, PCDHGA1, PCDHGB1, PCDHGB6, PCDHGB7, PCLO, PCNT, PCNX1, PCSK5, PDCL2, PDE3A, PDE8B, PDIA5, PDZRN4, PEAK3, PELO, PER2, PEX1, PEX14, PGAP2, PGAP6, PGC, PGM3, PHACTR4, PHAF1, PHF12, PHF14, PHF20L1, PHF21B, PHLDB2, PHTF1, PI16, PIAS2, PIAS3, PIDD1, PIGK, PIGX, PIK3C2G, PIP4K2A, PIWIL2, PKD2, PKP4, PLA2G3, PLA2G4A, PLCD1, PLCD3, PLCH2, PLD2, PLEC, PLEKHA1, PLEKHA6, PLEKHG5, PLG, PLK4, PLTP, PLXNB1, PLXNC1, PNKP, PNP, POLE2, POLG, POLR1D, POLR3E, POLRMT, POM121, POP4, POU2AF3, PPARGC1B, PPIE, PPM1A, PPM1B, PPM1K, PPP1R21, PPP1R3D, PPP6R1, PRDM15, PRDX4, PREB, PREP, PREX1, PRKAG1, PRKAR1A, PRKCA, PRKDC, PRL, PRLR, PRMT3, PROCR, PROK1, PROKR1, PROM1, PRPF19, PRPF3, PRPF40B, PRPH, PRR11, PRR14, PRR14L, PRR23B, PRRC2C, PRRG2, PRSS1, PRSS41, PRSS53, PRSS57, PRUNE2, PSCA, PSD2, PSEN1, PSMB6, PSMD11, PSMD14, PSME1, PTGDR, PTPN23, PTPRD, PTPRK, PUS7L, PXN, QKI, QSER1, QSOX2, QTMAN, QTRT1, RAB18, RAB34, RAB3GAP1, RAB3GAP2, RAB40C, RABEP1, RABGAP1, RABGAP1L, RABL6, RAD18, RAD9B, RADIL, RAI1, RALBP1, RALGAPA1, RAPGEF1, RAPGEF2, RAPGEF6, RAPH1, RARA, RASA1, RAVER1, RBM15, RBM20, RBM33, RBM45, RBMS3, RBMXL1, RC3H1, RC3H2, RCBTB2, RCL1, RCOR1, RDX, RECK, REEP1, RELN, RELT, REPIN1, REXO4, RFX3, RGPD2, RGS16, RGS20, RGS22, RGS3, RGS6, RHBDF1, RHOBTB3, RIC3, RIC8A, RIGI, RIMBP3, RIMS2, RIN3, RINL, RIOX1, RNASEH2A, RNF103-CHMP3, RNF126, RNF144B, RNF20, RNF207, RNF213, RNF223, RNF32, RNF41, RNFT1, RNPEP, ROBO2, ROCK2, RPGR, RPGRIP1L, RPL13A, RPL22, RPLP1, RPS4Y1, RPS6KA1, RPS6KA5, RPS6KB2, RTEL1, RTN2, RUNX1T1, RWDD1, RYR1, RYR2, RYR3, S100A16, SACK1E, SACS, SALL1, SALL3, SAMD4A, SAMD8, SASH1, SATB1, SAXO2, SCAF8, SCARB1, SCFD1, SCFD2, SCN1A, SCN2A, SCN3A, SCN4A, SCNN1G, SCP2, SCUBE2, SCYL1, SCYL2, SDHB, SDK1, SDR42E1, SEC14L5, SEC23IP, SEC24A, SEC24B, SEL1L, SELENOO, SELENOS, SEMA3F, SEMA4B, SEMA4C, SEPTIN5, SEPTIN8, SERAC1, SERPINA1, SERPINA11, SERPINB2, SERPIND1, SERPINF2, SETBP1, SETD2, SETDB1, SF1, SFI1, SFPQ, SFT2D2, SFTPB, SGCZ, SGMS2, SGSM1, SGSM3, SH3TC2, SHISA5, SHPRH, SHTN1, SIDT1, SIGIRR, SIK2, SIM1, SIPA1L2, SIRAL2, SIX2, SLC10A2, SLC12A6, SLC12A7, SLC13A3, SLC15A1, SLC20A1, SLC22A2, SLC23A2, SLC25A24, SLC25A27, SLC25A3, SLC25A33, SLC25A4, SLC25A47, SLC26A1, SLC26A3, SLC33A2, SLC35A5, SLC39A14, SLC39A9, SLC3A2, SLC43A2, SLC44A1, SLC4A3, SLC5A11, SLC5A2, SLC60A2, SLC6A15, SLC6A6, SLC71A1, SLC7A13, SLC7A4, SLC9A1, SLC9A8, SLCO1A2, SLCO3A1, SLIT1, SLIT2, SLIT3, SLITRK1, SMARCA4, SMARCAL1, SMARCC1, SMCO2, SMCO4, SMG9, SMPD3, SMTN, SMYD1, SMYD3, SMYD5, SNAPC2, SNTG2, SNX32, SNX33, SOBP, SOD3, SOHLH1, SORBS1, SORBS2, SORBS3, SORCS2, SORL1, SORT1, SOS2, SP4, SP5, SPAG8, SPATA1, SPATA21, SPATA22, SPATA31A1, SPATS2, SPC24, SPCS3, SPECC1, SPEF2, SPEG, SPEM2, SPICE1, SPMAP2, SPRED1, SPRR4, SPRY4, SPSB1, SPTA1, SPTAN1, SPTBN1, SRCAP, SRCIN1, SREBF2, SRRM2, SRRT, SRSF7, SSBP2, SSUH2, ST13, ST14, ST6GALNAC4, ST6GALNAC5, STAB1, STAB2, STARD9, STAT1, STAT4, STAT5A, STAT5B, STAU1, STAU2, STEAP2, STK25, STK38, STK4, STK40, STOX2, STRADA, STT3A, STX3, STXBP1, SUCLG2, SUOX, SUPT20H, SUSD4, SUSD6, SUV39H2, SVEP1, SVOPL, SYF2, SYK, SYNE1, SYNGR2, SYNJ1, SYT10, SYT12, SZT2, TAB1, TAB2, TAC3, TAF6, TAMM41, TAOK2, TASOR2, TAX1BP3, TBC1D10B, TBC1D15, TBC1D17, TBC1D23, TBC1D30, TBCD, TBCK, TBX4, TBXA2R, TCAIM, TCF20, TCF25, TCF4, TCF7L2, TDRD3, TDRD6, TEAD2, TEAD3, TECRL, TEDC1, TEK, TENM1, TENT4A, TENT4B, TENT5B, TESK1, TFB1M, TFEC, TFR2, TGM7, THEMIS, THOC2, THRA, THSD1, THSD7B, TJP1, TLCD2, TLE1, TLE2, TLE5, TM2D2, TMBIM6, TMC4, TMC6, TMCC2, TMEFF2, TMEM132B, TMEM18, TMEM185B, TMEM198, TMEM220, TMEM26, TMEM43, TMEM44, TMF1, TMOD2, TMPPE, TMPRSS13, TMTC2, TMTC4, TNFRSF19, TNFRSF21, TNFRSF25, TNFSF13B, TNIK, TNIP2, TNK2, TNKS2, TNN, TNNI3, TNPO3, TNR, TNRC18, TOGARAM1, TONSL, TOP2A, TOX3, TP53BP2, TPCN2, TPD52, TPRA1, TPRG1, TPRN, TPTE, TPX2, TRABD2B, TRAF2, TRAF3, TRAM1, TRAPPC9, TRDN, TRIL, TRIM33, TRIM68, TRIO, TRIOBP, TROAP, TRPC3, TRRAP, TSC2, TSEN54, TSFM, TSHZ2, TSKU, TSPAN31, TSPYL2, TSPYL5, TSR1, TTC14, TTC3, TTC34, TTC7B, TTI1, TTN, TUBB2A, TUBB2B, TUBD1, TUT4, TXNDC16, TXNRD1, TXNRD2, TYRO3, UBAP1L, UBE2O, UBN2, UBQLN3, UBR2, UBR5, UGT1A5, UGT1A8, UGT8, ULK2, UNC79, UNK, UQCR11, URGCP, URI1, USH2A, USP16, USP17L2, USP25, USP3, USP31, USP32, USP34, USP43, USP45, USP54, USP8, USP9X, USP9Y, UST, UTP20, UTRN, UTY, VBP1, VCAN, VCF2, VCP, VIM, VPS13A, VPS13C, VPS41, VPS8, VSIG2, VTI1B, VWA5B1, WARS2, WDFY3, WDFY4, WDR19, WDR20, WDR36, WDR91, WDTC1, WEE2, WHRN, WIPI2, WIZ, WNK4, WRNIP1, XCL1, XPO1, YEATS2, YIF1B, YTHDF2, YWHAZ, ZBED4, ZBTB16, ZBTB20, ZBTB25, ZBTB44, ZC3H12D, ZC3H14, ZC3H18, ZC3H3, ZCWPW2, ZDHHC13, ZDHHC5, ZDHHC8, ZER1, ZFC3H1, ZFHX3, ZFP30, ZFP62, ZFTA, ZFYVE28, ZFYVE9, ZIC3, ZIC4, ZMYND8, ZNF135, ZNF205, ZNF208, ZNF236, ZNF28, ZNF280D, ZNF281, ZNF3, ZNF335, ZNF337, ZNF34, ZNF385D, ZNF410, ZNF417, ZNF420, ZNF43, ZNF438, ZNF469, ZNF480, ZNF483, ZNF484, ZNF557, ZNF567, ZNF579, ZNF582, ZNF583, ZNF584, ZNF589, ZNF607, ZNF616, ZNF626, ZNF773, ZNF777, ZNF780B, ZNF841, ZNF844, ZNF846, ZNF880, ZSCAN32, ZXDC, ZYG11A
